Paper: PMC9036134 (part 8 of 32)
Gene lists read by software from the paper's tables and supplementary files (Rummagene). Names were converted to human gene symbols, whatever the organism studied; row order is not kept.

Column: mmc6.xlsx-TableS5-Unnamed_7
Caption: with increased granularity. We performed MEGENA on the transcriptomic data corresponding to each sex (**Tables S5**)  Table S5. Female ferrets: MEGENA network module composition, related to Figure 4
Genes (820): ABCA3, ABCA8, ABCB4, ABCC3, ABCG4, ABHD14B, ABHD3, ABHD6, ABLIM3, ABR, ABTB2, ACADS, ACBD4, ACER3, ACHE, ACO1, ACO2, ACSL5, ACTR1A, ACVR1, ACVR1B, ACVRL1, ADAP1, ADAP2, ADCY1, ADCY9, ADGRF5, ADGRG3, ADSL, AFG2A, AFMID, AGBL3, AGPAT1, AIF1, AIFM2, ALDH1L2, ALDOA, AMPD3, ANKH, ANLN, ANO6, ANXA7, APBA3, APH1A, APLP2, APOE, APP, ARF3, ARHGAP21, ARHGAP31, ARHGAP6, ARHGEF10L, ARL8A, ARMCX2, ARMCX6, ARSA, ARSK, ASAP3, ASIC1, ATL1, ATP13A2, ATP23, ATP2A2, ATP2C2, ATP6V0B, ATP6V0D1, ATP6V1A, ATP6V1C1, ATP6V1H, BACE2, BAIAP2L1, BCCIP, BCKDK, BCL2L11, BLVRA, BMP1, BNIP1, BORA, BPI, BRCA1, BTD, BTG2, C11orf68, C1QB, C1QC, C1R, C1S, C1orf74, C2CD2L, C4BPA, C5AR2, C6orf132, C7, C7orf25, CA11, CACNB2, CAMSAP2, CANX, CAPN2, CAPZB, CARMIL1, CCDC122, CCDC125, CCDC141, CCDC80, CCDC82, CCDC93, CD163, CD24, CD44, CD93, CDC16, CDC42BPB, CDH11, CDKN1B, CEBPZ, CENPH, CEP19, CERCAM, CERS4, CES2, CFAP100, CFAP53, CFAP96, CFHR5, CFP, CHD5, CHMP4A, CHN2, CHP1, CHST12, CIAO2A, CINP, CIPC, CITED2, CLCN7, CLDN11, CLEC4D, CLEC4E, CLEC4G, CLK1, CLK4, CLMP, CMBL, CMKLR1, CMSS1, CMTM3, CNDP2, CNGB1, CNTN4, COA1, COA7, COBLL1, COL1A1, COL1A2, COL27A1, COL3A1, COL5A2, COL6A1, COL6A2, COLEC12, COP1, COPB2, CORO2B, COX10, CPED1, CPM, CPN1, CPVL, CREB3, CRTAP, CSF1R, CTDSP1, CTNNA1, CTSZ, CTTNBP2NL, CUBN, CXCL13, CYBC1, CYFIP1, CYP2U1, DAB2, DAG1, DAPK1, DBNDD2, DCAF10, DCN, DEDD, DEPTOR, DGLUCY, DHRS11, DHRS7B, DIPK2A, DLST, DMXL2, DNAH7, DNAJA3, DNASE1L1, DNASE2, DNTT, DNTTIP2, DOC2B, DOCK1, DOLK, DPH2, DPM2, DPP3, DPY19L1, DTWD2, DUSP18, DUSP22, E2F4, ECM2, ECT2L, EDEM1, EFEMP1, EFS, EIF1AD, EIF2AK2, EIF3J, EIF3K, ELFN2, ELOVL1, EMC4, EMILIN2, EML5, EML6, ENAH, ENG, ENO1, EPCAM, EPHB4, EPS8, ERG28, ERMP1, ERN2, ERO1A, ETHE1, EXOC4, EXOSC5, EXT2, EXTL2, EZH2, F13A1, FABP2, FAH, FAM131A, FAM133B, FAM171A1, FARSB, FASTKD5, FBXO42, FBXO45, FCGRT, FGF10, FILIP1L, FKBP5, FLII, FN1, FOXP2, FOXRED2, FPGT, FRMD4B, FSD2, FZD4, FZD6, G6PD, GAA, GALNS, GALNT11, GALNT7, GATAD1, GBA1, GBE1, GEMIN2, GGPS1, GIPC1, GLA, GLB1, GLS, GNG12, GNL3, GNPAT, GNPTAB, GOLGA4, GORAB, GPHN, GPNMB, GSN, GSR, GTF2H3, GUSB, GXYLT2, HACL2, HDHD5, HEXB, HFE, HGF, HMGN1, HNMT, HNRNPAB, HNRNPLL, HORMAD1, HOXB6, HPS1, HS1BP3, HSD17B11, HSD17B12, HSD3B7, HSPBAP1, HTR7, HTRA2, ICMT, IDH1, IFT46, IGF2BP3, IL10RA, IL11RA, IL17RD, IL17RE, IL1R1, IL1R2, IMMP2L, ING3, INKA1, INPP5K, IRF4, ITGA9, ITGAL, ITPKC, JDP2, JRKL, KAT5, KBTBD4, KBTBD8, KCTD20, KDELR1, KIF13A, KLF4, KMO, KPNA5, KRR1, L3HYPDH, L3MBTL4, LAPTM5, LARS2, LATS2, LCMT2, LEPROTL1, LHFPL2, LIG4, LIMA1, LIMCH1, LIPA, LIPT1, LLGL1, LMAN2, LMTK2, LPL, LRCH1, LRIG3, LRMDA, LRP1, LRP2, LRP3, LRP8, LRPAP1, LRRC25, LRRC46, LRRC8C, LRRC8E, LYPLA2, LYVE1, LYZ, LZIC, M6PR, MACROH2A1, MAGIX, MAK, MAL, MAMDC2, MANBA, MANSC1, MAP1B, MAP2K3, MAP2K5, MAP3K11, MAP3K13, MAP7D1, MAPK11, MAPKAPK2, MARCO, MARS2, MATCAP2, MATK, MED20, MEDAG, MERTK, MEX3C, MFAP1, MFNG, MFSD1, MGAT3, MGAT4B, MGAT5B, MGME1, MICALL2, MID2, MIF4GD, MITF, MLLT11, MLXIPL, MMUT, MOB3B, MOSPD2, MPC1, MPEG1, MPHOSPH10, MRAS, MRC1, MRC2, MRPS11, MSANTD2, MSH3, MSI2, MSRA, MST1, MTF2, MTHFD1, MTPAP, MVK, MYBL1, MYC, MYDGF, MYL11, MYL5, MYNN, MYO5C, MYOF, MYOM1, NAA15, NAAA, NAALAD2, NACC2, NAGK, NAP1L2, NAP1L3, NARS2, NAV1, NCAM1, NCEH1, NCF2, NCOA5, NDN, NDUFAF1, NDUFV3, NECAP2, NEK10, NELFCD, NFATC2IP, NFYB, NHLRC1, NID1, NIF3L1, NLRX1, NMB, NOC3L, NOCT, NOD1, NOL6, NOP58, NOXRED1, NPC2, NPL, NR1D2, NR1H3, NR1I3, NRP2, NSMCE4A, NTMT1, NUFIP1, NXT2, OBSL1, OGDH, OGFOD3, OLFM1, ORC5, OSBPL1A, OSBPL3, OSGEP, OXA1L, P4HA1, PACS2, PADI2, PAOX, PAPOLG, PAPSS1, PARP3, PATZ1, PCDH19, PCDHAC2, PCYT1A, PDCD1, PDE8A, PDE8B, PDGFC, PDIA5, PDS5B, PDZD11, PDZD8, PEMT, PFKFB3, PGAM5, PGAP6, PGD, PGK1, PIDD1, PIF1, PIGZ, PIP4K2A, PISD, PITPNA, PKHD1L1, PKM, PLA2G15, PLBD2, PLCD4, PLD3, PLEKHB2, PLOD1, PLPP5, PLRG1, PLTP, PLXNA1, PLXNA4, PM20D2, PMP22, PNKD, PNPLA6, POC5, POGLUT1, POLR1A, POP5, PPARGC1B, PPFIBP2, PPIC, PPIF, PPM1H, PPM1M, PPP1R1B, PPP1R8, PPP2R1B, PPRC1, PRCP, PRDX3, PREB, PRKAR2B, PROCR, PRR13, PRR19, PRSS53, PSAP, PSMD11, PSTPIP1, PTCD2, PTGES, PTGES2, PTPN12, PTPRO, PUS10, PXDC1, PYCARD, PYGO1, QKI, RAB1B, RAB31, RAB33B, RAB7B, RALY, RASIP1, RASSF4, RBKS, RBM14, RBM34, RBM41, RGL1, RGS7BP, RIN3, RIT1, RNF130, RNF144B, RNF217, RNF8, RPL26L1, RPN2, RPP40, RRAS, RRBP1, RREB1, RRN3, RRP1B, RSBN1, RSRP1, RTL5, RTN4RL1, RXYLT1, RYR1, S100P, S1PR2, SANBR, SAP130, SASH1, SCAMP2, SCAMP5, SCN5A, SCPEP1, SDHA, SEC14L4, SEC61A1, SELENOP, SEMA6B, SERAC1, SERBP1, SERPINB8, SESTD1, SETD9, SGSH, SH3TC1, SHQ1, SHTN1, SIL1, SINHCAF, SIPA1L3, SIRT2, SIRT4, SLC11A1, SLC13A3, SLC13A4, SLC16A13, SLC16A7, SLC1A5, SLC22A23, SLC22A4, SLC24A1, SLC25A17, SLC25A24, SLC25A44, SLC25A45, SLC29A3, SLC2A10, SLC33A1, SLC35D4, SLC36A1, SLC37A2, SLC38A10, SLC38A12, SLC39A7, SLC43A2, SLC46A2, SLC46A3, SLC48A1, SLC49A3, SLC4A11, SLC60A2, SLC66A1, SLC7A7, SLC7A8, SLC9A5, SLCO4C1, SMIM14, SMPDL3A, SMU1, SMYD3, SNAI1, SND1, SNRNP40, SNRNP48, SNTA1, SNX1, SNX17, SNX24, SNX33, SNX7, SOCS5, SOCS6, SPARC, SPARCL1, SPATA6, SPINT1, SPIRE1, SPRED1, SPRYD7, SQLE, SRC, SRD5A3, SRFBP1, SRL, SRPK2, SRRD, SRSF3, SRSF6, ST3GAL5, STAB1, STEAP3, STX6, STXBP1, STXBP2, SUCLG1, SUCLG2, SUMF1, SURF4, SWSAP1, SYNDIG1L, TAB1, TACO1, TAF11, TBC1D2, TBC1D7, TBC1D9B, TBCCD1, TCEANC, TCF7L2, TES, TEX264, TGFBI, THAP7, THBD, TIGD1, TIGD4, TIGD6, TIMD4, TIMP1, TIPARP, TLCD3A, TMA16, TMEM106C, TMEM115, TMEM120A, TMEM156, TMEM177, TMEM179B, TMEM205, TMEM223, TMEM263, TMEM37, TMEM39A, TMOD3, TMTC2, TNFSF13, TNS1, TNS3, TOM1, TOMM40L, TOMM70, TPP1, TPST1, TRAPPC6B, TRIM47, TRIO, TRMT61B, TRPM4, TSLIG1, TSPAN12, TTC21A, TTLL11, TTLL8, TUBB6, TULP4, TXNRD1, TYW5, UAP1L1, UGDH, UMPS, UPF3B, UQCRC1, USP48, USP53, VANGL1, VLDLR, VPS35L, VSIG10L, VSIG4, WASHC5, WDR81, WIPI1, YIF1A, ZBED5, ZBTB11, ZBTB24, ZBTB34, ZCCHC24, ZEB2, ZFAND5, ZFHX3, ZFP36L2, ZFP69B, ZFP82, ZKSCAN5, ZNF165, ZNF215, ZNF24, ZNF260, ZNF285, ZNF287, ZNF329, ZNF385A, ZNF420, ZNF496, ZNF527, ZNF558, ZNF569, ZNF570, ZNF583, ZNF662, ZNF821, ZNF830, ZNF846, ZPR1, ZSCAN2, ZSCAN26

Column: mmc6.xlsx-TableS5-Unnamed_8
Caption: with increased granularity. We performed MEGENA on the transcriptomic data corresponding to each sex (**Tables S5**)  Table S5. Female ferrets: MEGENA network module composition, related to Figure 4
Genes (587): ABCA7, ABHD16B, ACAP1, ACOT4, ADAMTS7, ADAT3, ADCK5, ADGRB1, ADO, AGPS, AHDC1, AKAP17A, AKAP8L, AKT1, AKT1S1, ALDH16A1, ALG12, ALKBH1, ALKBH5, ALX3, ANKRD13D, ANKRD16, ANKRD54, ANTKMT, AP5B1, AP5Z1, APC2, ARF1, ARF6, ARHGAP4, ARHGAP45, ARID3B, ARL8B, ARMC5, ARRDC1, ARV1, ASB13, ASPSCR1, ATG4B, ATN1, ATXN7L2, AURKAIP1, B3GALT4, BAHD1, BAMBI, BCAS4, BEGAIN, BEND6, BEST1, BGLAP, BICD2, BICDL2, BICRA, BLOC1S2, BLOC1S4, BLZF1, BOP1, BORCS6, BRAT1, BRD1, BRD10, BRD3, BRF1, BTBD18, BTBD6, C19orf25, C1orf174, C2orf68, C8orf33, CACTIN, CALHM2, CAMSAP1, CAMTA2, CAPN15, CAVIN1, CAVIN3, CBFA2T3, CBX2, CBX7, CCDC102A, CCDC174, CCDC184, CCDC61, CCDC9, CCDC92, CCNG1, CCR10, CD160, CD320, CD70, CD99L2, CDC42, CDC42BPG, CDT1, CELA1, CEP131, CEP170B, CFAP410, CFAP73, CFAP95, CHID1, CHLSN, CHPF, CHST7, CILP2, CIMAP1B, CIRBP, CLDN5, CLPP, CNKSR1, CNTROB, COLEC11, COMMD1, COPZ1, CPSF1, CRACDL, CRELD2, CROCC, CRTC2, CSKMT, CSTF2T, CTDP1, CTU1, CXXC5, CYB561, DAP3, DAXX, DAZAP1, DBP, DCAF15, DCP1B, DDX51, DFFB, DHX33, DMWD, DOHH, DOT1L, DPM3, DUS3L, DUSP19, DVL1, DYNC1LI1, DYNC1LI2, DYRK1B, E2F6, E4F1, EGLN1, EGLN2, EGR3, EHMT1, EID1, ELMOD1, EME2, EMILIN1, ENDOV, ENOX1, ENTREP3, EP400, ERF, EVL, EXD3, EXOC3L1, EXOSC3, EXOSC4, F8, FAAP100, FAHD1, FAM174A, FAM222B, FAM43A, FAM53A, FAM53B, FASN, FBRSL1, FBXL15, FBXL18, FBXL19, FBXL6, FBXO4, FBXW9, FITM1, FIZ1, FKRP, FLAD1, FNDC5, FOSL1, FOXK1, FOXP4, FPGS, FUT7, FUZ, FZD1, FZR1, G3BP2, GAB3, GALK1, GALNTL5, GCLC, GEMIN8, GFER, GID4, GIGYF1, GLI4, GMDS, GPAA1, GPBP1, GPSM1, GRAMD4, GRIN3B, GTPBP3, GTPBP6, HGH1, HIBCH, HNRNPA0, HNRNPA2B1, HSD11B1L, HSPBP1, IFI27L2, IGFALS, IGSF9, IL18BP, IMP3, INCA1, INPP1, INPP5E, INTS4, IRAK1, IRF2BP1, ISCA2, JUND, KANK3, KASH5, KCND3, KCNS1, KDM4B, KDM8, KISS1R, KLC3, KLHL17, KMT5C, KRTCAP3, KTN1, LAT, LHPP, LMF1, LMNA, LMNB2, LRFN1, LRFN3, LRFN4, LRP11, LRRC45, LRRC56, LRRC61, LSM14B, LSP1, LTBP3, LZTS2, MAD1L1, MAMDC4, MAN1B1, MAP1S, MAP4K1, MAPK7, MAPK8IP1, MARCHF9, MARK4, MBD3, MBLAC1, MECP2, MED16, MED22, MED25, MEF2D, MEGF6, MEGF8, MESD, METTL25B, METTL27, MIB2, MIER2, MLEC, MLLT1, MMD, MON1A, MPG, MPLKIP, MRFAP1L1, MRGBP, MRI1, MRPL12, MRPL24, MRPL38, MRPL4, MRPL53, MRPS26, MRPS30, MRPS34, MRTFA, MTA1, MTX1, MXD4, MYG1, MYO1G, MYPOP, MYZAP, MZF1, N4BP3, NACC1, NAPRT, NAT14, NAXD, NCOR2, NDOR1, NDUFAF3, NDUFS7, NECAP1, NELFA, NEURL2, NFIC, NFKBIL1, NKPD1, NLK, NOB1, NOL4L, NOSIP, NOXA1, NPDC1, NPEPL1, NPTXR, NR2F6, NSUN5, NUDCD3, NUMBL, NYX, OCIAD1, OPLAH, ORMDL2, P2RY8, PABIR1, PAK4, PANX2, PAQR6, PBXIP1, PCED1A, PCMT1, PCNT, PCSK4, PDCD6, PELP1, PEX10, PEX14, PEX6, PFKL, PHF2, PHF6, PHRF1, PIEZO1, PIGC, PIGQ, PIP5K1C, PITPNM1, PKD1, PLD4, PLEC, PMF1, PMVK, PNPLA2, POFUT2, POGK, POLRMT, PPDPF, PPP1R13L, PPP1R35, PPP1R37, PPP1R3E, PPP1R3F, PPP2CA, PPP2R5B, PPP6R2, PROP1, PRR12, PRR14, PRR7, PRRT1, PSCA, PTMS, PTP4A3, PTPRCAP, PURA, PUS1, PYCR3, QTGAL, RAB13, RAB2B, RABEP2, RABL6, RAPGEF1, RBM42, RCOR3, RCSD1, REPIN1, REX1BD, REXO1, REXO4, RIC8A, RNF126, RNF166, RNPEPL1, RPLP2, RRP1, RRP7A, RSPH3, RUSC1, S1PR4, S1PR5, SAC3D1, SAFB, SAFB2, SAR1A, SAV1, SBF1, SCAMP4, SCAP, SCRIB, SDF2L1, SDHAF1, SELENOI, SEMA4D, SETD1B, SF1, SF3A2, SFRP5, SFXN1, SH2B1, SH2D2A, SH3BP1, SHARPIN, SIPA1, SIRT3, SIVA1, SKI, SLC25A22, SLC25A25, SLC2A4RG, SLC33A2, SLC35B1, SLC35E1, SLC39A3, SLC45A3, SLC4A1AP, SLC4A2, SLC68A1, SLCO4A1, SLX9, SMAD6, SMPD1, SMURF2, SNAPC2, SNAPC4, SNRNP70, SNRPA, SNRPB, SNTB1, SNU13, SNW1, SOX8, SPNS1, SPPL2B, SRARP, SREBF1, SREBF2, SRM, SRR, SRSF4, SRSF8, SSBP4, SSH3, STAG3, STAM, STARD6, STMN3, STX16, SURF6, SUV39H2, SYNGR3, TADA2B, TAF1C, TAF4, TAMALIN, TBC1D10C, TCF3, TDRP, TEDC1, TELO2, TEPSIN, THAP11, THUMPD1, THUMPD2, TIMM22, TIMM29, TIPRL, TLE5, TMC6, TMC8, TMED1, TMED5, TMED9, TMEM102, TMEM129, TMEM132A, TMEM134, TMEM192, TNFSF9, TONSL, TOR1AIP2, TOX2, TP73, TRABD, TREX2, TRIM11, TRIM26, TRIM27, TRIM41, TRIM46, TRMT1, TRMU, TTC34, TTLL12, TTYH1, TUBGCP2, TUBGCP6, TYSND1, U2AF2, UBALD1, UBE2S, UBL4A, UBXN8, UCKL1, UNG, UQCC4, URGCP, VAMP3, VASN, VPS51, WDR18, WDR48, WDR74, WIZ, XAB2, XRCC3, YJU2, YPEL3, YTHDF1, ZBTB17, ZBTB4, ZBTB45, ZC3H18, ZCCHC14, ZDHHC8, ZFP3, ZFPM1, ZFYVE21, ZHX3, ZNF189, ZNF207, ZNF219, ZNF23, ZNF250, ZNF311, ZNF316, ZNF319, ZNF322, ZNF358, ZNF444, ZNF469, ZNF598, ZNF653, ZNF668, ZNF689, ZNF703, ZNF71, ZNF784, ZNF786, ZNF835, ZNF865, ZNHIT2

Column: mmc6.xlsx-TableS5-Unnamed_9
Caption: with increased granularity. We performed MEGENA on the transcriptomic data corresponding to each sex (**Tables S5**)  Table S5. Female ferrets: MEGENA network module composition, related to Figure 4
Genes (231): ABHD13, ABHD16A, ABHD18, ABRAXAS1, ACSF3, ACSM3, AMBRA1, ANGEL2, ANKRD13C, AP3S1, AP4S1, AP5M1, ARPP19, ASF1A, ATG10, AXDND1, AXIN1, BET1, BROX, C1D, C2orf76, CAPRIN1, CARNMT1, CBFB, CCDC126, CCDC175, CCDC66, CCNC, CCP110, CDC123, CDCA7, CDK7, CEP20, CHEK1, CHMP1A, CLPTM1L, CMPK1, CNIH1, CNOT7, COPRS, CORO1A, CRBN, CSK, CSPP1, CTBP1, DAD1, DBF4, DCUN1D5, DECR1, DNAI7, DNAJB14, DORIP1, DPM1, EBAG9, EIF1B, EIF3G, ELMOD2, ELP5, ERH, FAM216A, FASTKD1, FBXO8, FNBP4, FNDC3A, FUBP3, GABPA, GCC1, GEN1, GGNBP2, GKAP1, GLRX2, GMCL1, GMPR2, GOLT1B, GOPC, GPR160, GRAMD1B, HAUS2, HDIP1, HPRT1, IMPACT, INPP5D, INSIG2, INTS3, ISG20L2, JKAMP, KARS1, KATNBL1, KBTBD2, KCTD5, KLHDC2, KLHL24, KLHL28, LACTB2, LIN7C, LRRC39, LUC7L3, LYSMD3, MAGOHB, MANEA, MAPDA, MARCHF7, MCRS1, METTL15, MIER3, MOCS2, MOGS, MRPS35, MTDH, N4BP2, NCK1, NDUFS4, NSFL1C, NUDT12, ODR4, OSBPL8, PHC2, PIAS4, PIGH, PINX1, PKN1, PNISR, POLI, POLK, POT1, PPP4R3A, PPP6C, PRKCSH, PROSER1, PRPF38B, PRPF39, PRPF6, PRSS12, PSMD10, PSMG2, PTBP2, PTPN22, RAB11FIP2, RANBP6, RBM39, RCHY1, RFC4, RFK, RHOF, RHOT1, RIPOR2, RMND5B, RNASEH2B, RND2, RNPC3, RRAGD, RWDD4, SAP30BP, SART1, SASH3, SCOC, SDHAF3, SEC22B, SENP6, SEPTIN12, SGPP1, SIN3A, SIN3B, SKP1, SLC10A7, SLC25A46, SLC38A9, SLC9D1, SMIM8, SPCS2, SPPL2A, SREK1, SREK1IP1, SRSF1, STXBP3, SUGT1, SYCP2, SYNC, TAF13, TBC1D15, TBC1D20, TGFBRAP1, TGIF2, THAP4, THAP6, TIA1, TIAL1, TIGAR, TIMM17A, TM2D1, TMEM126A, TMEM144, TMEM168, TMEM186, TMEM209, TMEM260, TMEM38B, TMEM41B, TMEM67, TMEM68, TMEM69, TRA2A, TRAPPC12, TRDMT1, TRIAP1, TSLIG2, TTC1, TUBB3, UBE2B, UBE2J1, UBE2K, UBL3, UBLCP1, UCHL5, UFL1, UNC50, USP16, VPREB1, VPS72, WDR83, WSB1, YIPF4, ZBTB26, ZC3H15, ZC3H7A, ZCCHC10, ZNF410, ZNF566, ZNF567, ZRANB2, ZUP1

Column: mmc6.xlsx-TableS5-Unnamed_10
Caption: with increased granularity. We performed MEGENA on the transcriptomic data corresponding to each sex (**Tables S5**)  Table S5. Female ferrets: MEGENA network module composition, related to Figure 4
Genes (112): ACOXL, ANKLE1, ASF1B, ASPM, AURKB, BARD1, BUB1B, CCL5, CCNA2, CCNB2, CCNB3, CCNF, CDC20, CDC6, CDCA2, CDCA3, CDCA8, CDK1, CENPE, CENPF, CENPN, CEP55, CIT, CKAP2, CLSPN, CTH, CTSK, DCK, DDIAS, DEPDC1, DEPDC1B, DIAPH3, DLGAP5, DSCC1, DTL, E2F1, E2F7, E2F8, EME1, ERCC6L, ESPL1, FABP3, FANCE, FANCI, FOXM1, GINS1, GTSE1, GZMA, HAVCR2, HMMR, ICOS, IL12RB1, IL20RB, IQGAP3, KCNK7, KIF11, KIF14, KIF15, KIF18B, KIF22, KIF23, KIF2C, KNL1, KNTC1, LAG3, MCM10, MCM2, MCM4, MCM6, MKI67, MTFR2, MTHFD2, NCAPG, NCAPG2, NCAPH, NEIL3, NEK2, NSDHL, NUF2, OIP5, PARPBP, PCLAF, PLK1, PLK4, POLQ, PRC1, PRKCI, PRR11, RACGAP1, RAD54L, RECQL4, SACK1D, SARDH, SGO2, SHCBP1, SHOC1, SKA1, SNX15, SPC24, TK1, TNFRSF8, TOP2A, TPX2, TRAM2, TYMS, UBE2T, UHRF1, WDR62, YES1, ZNF367, ZWILCH, ZWINT

Column: mmc6.xlsx-TableS5-Unnamed_11
Caption: with increased granularity. We performed MEGENA on the transcriptomic data corresponding to each sex (**Tables S5**)  Table S5. Female ferrets: MEGENA network module composition, related to Figure 4
Genes (563): ABCA6, ABCC1, ABCG1, ABHD2, ACAP3, ACTR2, ADAR, ADAT1, ADCK2, ADCYAP1R1, ADGRG6, ADISSP, ADORA3, ADSS1, AEN, AGPAT5, AHRR, ALDH5A1, ANGPTL6, ANKFY1, ANKRD13B, ANKRD22, ANKRD40, ANPEP, ANXA9, AP3S2, APOF, APOL5, ARAP2, ARC, ARF5, ARHGAP26, ARHGEF2, ARID5A, ARL11, ASCC3, ASNS, ATAD1, ATF3, ATF7IP, ATL3, ATP10A, ATP2B1, AUNIP, AXL, BAG3, BAG4, BAK1, BCL2L12, BCL2L13, BHLHE40, BLM, BLMH, BLOC1S6, BLTP3A, BRCC3, BRD2, BST2, C4orf36, CACNA1H, CACUL1, CAMK2G, CAMSAP3, CAPG, CAPNS1, CARS1, CARS2, CASP10, CASP8, CAST, CASTOR1, CASZ1, CCDC127, CCDC134, CCDC40, CCKBR, CCL8, CCM2L, CCND3, CCNY, CD83, CDC14B, CDC42EP3, CDHR5, CDK2, CELSR3, CFAP298, CFLAR, CGAS, CHRNB1, CHST1, CILK1, CISH, CLCC1, CLGN, CMPK2, CMYA5, CNNM4, CNPY3, COG4, COL17A1, COPS7A, COX15, CPAP, CREBRF, CROT, CS, CSF1, CTDNEP1, CTRL, CTSO, CX3CR1, CYTH4, DCBLD2, DDB2, DDX24, DDX60, DEAF1, DHX58, DNAJC18, DPEP1, DSN1, DTNBP1, DTX3L, DTX4, DUSP5, DYM, DYNC1H1, DYNLT1, DYRK1A, EBF4, ECPAS, EEF1AKMT3, EIF2AK2, EIF2B1, ELF2, ENPP5, ENSA, EPSTI1, ERAP1, ERAP2, ERGIC3, ESR1, ESRP1, ESYT3, ETNK1, ETV7, EXOC6B, EXT1, FABP9, FAM117B, FAM120B, FAM184A, FAP, FAS, FBXL14, FBXL17, FCGBP, FCHSD2, FCRL2, FDFT1, FHIP2A, FIG4, FKBP1B, FMNL2, FMO5, FOXP3, FRMD5, FUCA2, FUT4, FYB1, GABARAP, GALK2, GANC, GATAD2A, GATD1, GATM, GCNT1, GFM2, GLCE, GLTP, GMPPA, GNA13, GNB4, GPATCH11, GPBP1L1, GPD2, GPR33, GPR68, GPRASP1, GPT2, GTPBP8, HCFC1, HDAC3, HEATR5B, HELZ2, HERC5, HERC6, HES4, HEXD, HIC1, HJURP, HK2, HLA-DMA, HNRNPF, HOOK3, HSF4, HSH2D, HSPB1, HSPH1, HYCC2, ICAM1, IDO1, IFI27, IFI44, IFI44L, IFIH1, IFIT2, IFIT3, IFIT5, IGSF11, IGSF3, IL13RA1, IL22RA1, IL23A, IL33R, INPP5J, INSR, IQGAP2, IRF1, IRF2, IRF2BP2, IRF5, IRF7, IRF9, ISG15, ISG20, IST1, ISYNA1, ITPR1, JAG1, JAKMIP1, JOSD2, KBTBD3, KCNA2, KCNJ11, KIAA1143, KIDINS220, KLF6, KLHL32, KLRG2, KPNA4, KYAT3, LARGE1, LAT2, LDLRAD4, LGALS3BP, LIF, LIN7A, LIPE, LMO2, LMTK1, LPAR2, LRP10, LRRC3, LTA4H, LY6E, LY6G5C, LY9, MAGED1, MALSU1, MAMLD1, MAMSTR, MAOA, MAP3K7CL, MAP7D2, MAPK9, MBNL2, MCL1, METTL1, MIS18A, MISO1, MKLN1, MOV10, MPPE1, MRPL49, MS4A7, MTMR9, MTRES1, MUC1, MX1, MX2, MXD3, MYCL, MYD88, MYH11, N4BP1, NCAPD3, NEDD4, NEURL3, NFKBIA, NISCH, NLRC5, NMI, NNT, NOTCH3, NPHP3, NR3C1, NT5C2, NTAN1, NUAK2, NUDT1, NUDT9, NUP153, NUP205, OAS1, OAS2, OAS3, OASL, OGFR, OLFML3, OLR1, OPN3, ORC1, OSBP2, OXCT1, P2RY1, P2RY11, P4HA3, PAK2, PANX1, PARM1, PARN, PARP12, PARP14, PARP9, PCBP1, PCNX1, PDE12, PDGFRB, PDZK1, PEX11A, PGAP2, PGBD2, PGM1, PHEX, PIK3AP1, PIP4K2C, PKD1L3, PLEKHG3, PLK3, PLPBP, PML, PMM1, POLA2, POLDIP2, PORCN, PRIM1, PRKCD, PRPF3, PSEN2, PSMA5, PSMB10, PSMB8, PSMB9, PSME1, PSME2, PSME3IP1, PTK2, PWWP2B, R3HCC1L, RAB29, RAB3GAP1, RAB5C, RAB7A, RAB8A, RABEPK, RANBP9, RASGEF1A, RASGEF1B, RASL11A, RBBP6, RBCK1, RBP7, RBSN, RCN2, RET, RFC5, RGS11, RICTOR, RIGI, RINL, RIPK2, RIPOR3, RNF114, RNF19A, RNF213, RORA, RPS6KA5, RSAD2, RTP3, RTP4, SAMD9L, SAMHD1, SCUBE1, SECTM1, SELL, SERINC5, SETD6, SFMBT1, SFXN4, SH3GLB2, SHFL, SIAH2, SIDT2, SIGMAR1, SIMC1, SLC10A6, SLC12A7, SLC22A7, SLC25A29, SLC25A3, SLC25A35, SLC25A48, SLC35D2, SLC37A1, SLC43A3, SLC49A4, SLC71A1, SLC7A5, SLK, SMAD4, SMAP1, SMARCA4, SMC2, SMIM12, SNX11, SOCS1, SORD, SOX30, SP100, SPAG1, SPG11, SPRY1, SRGAP2, ST7L, ST8SIA6, STAT1, STAT2, STAT3, STAT5A, STEEP1, STK32C, STK38, STMN1, STN1, STOML1, STRIP1, STX11, SUN1, SUOX, SYNJ2BP, SYS1, SYTL3, TAF4B, TAF9B, TAGLN, TAP1, TBC1D1, TBC1D16, TBC1D2B, TCAF2, TDRD3, TDRD7, TENT5A, TERF2IP, TFB1M, TGDS, TIRAP, TLCD1, TLE3, TLR2, TMCC3, TMED8, TMEM204, TMEM229B, TMEM71, TMIGD2, TMPRSS2, TMX4, TNFAIP6, TNFSF10, TNFSF15, TNIP3, TOR1B, TRAF2, TRAFD1, TRANK1, TRAPPC11, TRAPPC4, TREX1, TRIB1, TRIM21, TRIM25, TRIM33, TRIM44, TRIM5, TSC22D2, TSC22D3, TSPAN2, TTC13, TTC17, TTC38, TTC9C, TTLL6, TUBG2, TVP23A, TYK2, UBA7, UBE2L6, UBE2Z, UCK2, USF1, USP25, VAV3, VCPIP1, VMA22, VPS54, VWA5B2, VWCE, WARS1, WDFY1, WDR4, WDR45B, WDSUB1, WNK1, WSB2, XRCC6, YAF2, YWHAQ, ZBP1, ZBTB2, ZBTB22, ZBTB46, ZBTB47, ZCCHC2, ZDHHC16, ZNF174, ZNF276, ZNF512B, ZNF514, ZNF555, ZNF582, ZNF597, ZNF615, ZNF618, ZNF710, ZNF774, ZNFX1, ZNRF1, ZNRF3, ZSWIM4, ZSWIM7

Column: mmc6.xlsx-TableS5-Unnamed_12
Caption: with increased granularity. We performed MEGENA on the transcriptomic data corresponding to each sex (**Tables S5**)  Table S5. Female ferrets: MEGENA network module composition, related to Figure 4
Genes (335): ABCD1, ACSF2, ADAT2, ADD3, ADH5, ADHFE1, ALAS1, ALDH3A2, ALG13, ALOX12, ANK3, ANKS1A, AP3B1, ARGLU1, ARHGAP27, ARMH3, ASAP2, ASH2L, ATG14, ATP13A1, B3GNT3, B3GNT4, BAHCC1, BATF, BATF3, BBS7, BCAP31, BCL3, BIRC3, BKGD, BMAL2, BOK, BUD13, C5orf22, CAAP1, CALCOCO2, CAPSL, CCAR1, CCDC120, CCDC24, CCR8, CD14, CD81, CDA, CDC42EP2, CDHR3, CDK8, CENPU, CEP120, CEP128, CEP162, CFAP69, CHAD, CHEK2, CHSY1, CKMT2, CLINT1, CNIH2, COMP, COPG2, COQ3, COX20, COX6A2, CRNKL1, CSNK1G2, CSPG5, CSRNP1, CTBS, CTSB, CYB5R1, DCAF17, DDX3X, DDX46, DESI1, DHDH, DHX40, DLGAP4, DNAJB12, DNM1L, DZANK1, EDNRA, EED, EEF1AKMT1, EFCAB5, EFNB2, EHD1, EHD4, EIF4E2, ELAC1, ELMO2, EPHB6, ETV6, EXOC2, EXOG, EXOSC8, FAIM, FAM120C, FAM162A, FAM193B, FAM227B, FAN1, FBH1, FKBP14, FKBP15, FLOT1, GADD45B, GCFC2, GLYR1, GMNN, GNA11, GOLGA7B, GPAT4, GRIPAP1, GSDMD, GTF3C3, HACL1, HAT1, HAUS1, HBEGF, HELLS, HELQ, HIP1, HIVEP3, HNRNPH1, HYLS1, IER3, IFT25, IFT57, IKZF4, IL16, IL27, IL2RA, IL4I1, IL7, IMMT, ITGB3BP, JPH3, KAT2A, KCMF1, KCTD13, KEAP1, KIF5C, KLF15, KLF3, KLHL25, LAMB3, LAMP1, LARP1B, LPXN, LRCH4, LRRC42, LRRC59, LRRC8A, LSM11, LTC4S, LTN1, LUZP1, MACIR, MAEA, MANSC4, MLC1, MORF4L1, MROH8, MRPL39, MSN, MSRB3, MTFMT, MTHFR, NAB1, NAGLU, NAPA, NCSTN, NDEL1, NDUFAF5, NDUFAF6, NEK3, NFKB2, NFKBIE, NOTCH1, NPRL3, NR2C1, NR4A1, NUP37, OCIAD2, OSGEPL1, OSM, OXSM, PAK1IP1, PAXBP1, PBX2, PCM1, PCNX4, PDE6C, PGPEP1, PHF10, PHKA1, PHTF2, PIGN, PIK3C2A, PIM1, PLAGL2, PLEKHM1, PLOD3, PNN, POGLUT2, PPM1B, PPP6R1, PRIM2, PRKCZ, PTGER2, PTK2B, RASSF2, RAVER1, RBBP9, RBM22, RBM25, RBM3, RBM45, RECQL, RELA, RERE, RETSAT, RFX5, RGS3, RHBDF2, RHOD, RMP64, RNF6, RUFY1, RWDD3, SAMD15, SARM1, SBNO2, SCARB1, SCARB2, SCML1, SEC24C, SEC61A2, SELPLG, SERINC3, SEZ6L2, SF3B1, SH2D3C, SH3BP2, SHC1, SIGLEC1, SLC12A2, SLC15A3, SLC25A37, SLC35A2, SLC35F6, SLC35G2, SLC39A2, SLC45A4, SLC5A10, SLIT1, SLTM, SMPD3, SNAP29, SPEF1, SPESP1, SQSTM1, SRBD1, SRSF11, SRSF5, STARD13, STARD3, STIM2, STRIP2, STX17, TAF5, TAPBP, TAPBPL, TASL, TBC1D31, TBCE, TCP11L2, TECR, TERF1, TEX10, TMBIM1, TMBIM6, TMEM140, TMEM185B, TMEM248, TMEM268, TMEM62, TNFRSF14, TNFRSF1A, TNIP1, TOP1, TOR3A, TOX4, TRAF1, TRMT10B, TRPC1, TRPM5, TTC14, TTC21B, TTI2, USP35, USP4, USP47, VAC14, VASH2, VGLL4, VIL1, VPS26C, WBP1L, WDR53, WDR55, WWP2, XYLB, YAE1, YWHAG, ZBTB49, ZC3H12A, ZC3H3, ZC3H4, ZDHHC3, ZFAT, ZFP36, ZFP62, ZMYM2, ZNF143, ZNF182, ZNF185, ZNF300, ZNF331, ZNF354A, ZNF354B, ZNF383, ZNF449, ZNF461, ZNF711

Column: mmc6.xlsx-TableS5-Unnamed_13
Caption: with increased granularity. We performed MEGENA on the transcriptomic data corresponding to each sex (**Tables S5**)  Table S5. Female ferrets: MEGENA network module composition, related to Figure 4
Genes (456): ABCG2, ABHD8, ACOX2, ACOX3, ACSS3, ADAM19, ADCY4, ADGRE5, AGPAT3, AKAP7, ALDOB, ANAPC5, ANKRD13A, ANKRD66, AP1AR, AP3M2, APOM, ARAP3, ARCN1, ARHGAP1, ARHGAP15, ARL14, ARRB2, ARRDC3, ASXL1, ATG9A, ATP6V0E2, ATXN7, B3GNT2, B4GALT3, B9D1, BAZ1A, BBS9, BCL9, BFAR, BIN1, BLOC1S5, BMP2K, BRAF, BRME1, BTC, C14orf119, C1QTNF6, C1orf52, C1orf56, C21orf91, C2CD2, C2CD5, C3orf38, C4orf33, C9orf72, CA4, CAMKMT, CAPN10, CASP7, CASP9, CBY2, CC2D1A, CCDC186, CCDC77, CCNE2, CCNL1, CCNQ, CD164, CD47, CD5L, CD69, CDC25C, CDK17, CDK5, CDKN2AIP, CELF2, CEP135, CEP170, CFAP70, CHD1, CHMP5, CHORDC1, CHRNE, CLCN3, CLDND1, CLEC10A, CLEC1A, CLEC2D, CLEC7A, CLIP1, CMTR1, CMTR2, CNOT8, CNP, COLQ, COPS6, COQ2, CPEB3, CPT2, CRACR2A, CRYBG3, CRYZL1, CSNK2B, CTDSP2, CTNNAL1, CYP17A1, CYP27B1, DDX39A, DEF6, DENND1A, DEPP1, DERL2, DESI2, DHCR7, DHRS9, DNAJA2, DNAJB1, DNAJC13, DNAJC17, DNPEP, DPP9, DPYSL2, DR1, DRC4, DUSP7, EDAR, EDARADD, EEA1, EGFL6, EIF6, ELMO1, ELP6, ENPP4, ENTPD2, ENTPD4, EPB41L2, EPC2, ERCC1, ERP29, ETV2, FAF2, FAM185A, FAM3A, FAM3B, FAM78A, FBXO34, FKBP2, FKBP9, FLI1, FMR1, FN3K, GABPB1, GALT, GDAP2, GINS4, GIT1, GLT1D1, GLTPD2, GNA14, GTF2B, HCAR1, HCFC2, HDDC2, HECA, HECTD3, HERPUD1, HHEX, HIF3A, HIPK3, HLTF, HMCES, HNF1B, HSDL1, IBTK, IFT52, IGFBP4, IGSF22, IL6, ING2, INSIG1, INTS8, IPO13, IQCE, IQUB, IRS1, ISLR, ITGA10, ITGA5, ITPRID2, IWS1, JAK2, JMJD6, KALRN, KANSL1L, KATNB1, KCNAB2, KCP, KCTD21, KCTD7, KHDRBS1, KIF5B, KIF9, KLHL18, KLHL26, KLRF2, KYAT1, KYNU, L3MBTL3, LCT, LGALS8, LMBR1, LMBR1L, LONRF1, LRIF1, LSM14A, MAGI3, MAN1A1, MAP3K15, MAP3K8, MAP4K2, MARCHF5, MCM9, MDK, MED29, MED31, MGAT2, MIER1, MLXIP, MNDA, MORC3, MPP1, MRAP2, MRPL10, MRPS18B, MRPS5, MSRB2, MYBPC3, MYLIP, NCBP1, NCOA3, NEK7, NFS1, NGLY1, NHSL3, NMNAT1, NPM2, NSF, NSL1, NTPCR, NUS1, OAT, ORC2, ORC4, OSBPL9, OSTF1, OVGP1, P2RY14, PABIR3, PAFAH1B1, PAIP1, PAK1, PARP11, PARP15, PARP4, PARP8, PCDHGA4, PDE1B, PDE2A, PDE4B, PELI1, PEX11B, PEX16, PEX5, PGM2L1, PHF11, PHKG2, PHTF1, PIK3CA, PLBD1, PLCB2, PLD2, PLEKHF2, PLSCR5, PNPT1, POPDC2, PPM1F, PPP2R2A, PPP2R5D, PPP4R3B, PRKRIP1, PRMT2IP, PRRC2B, PSD, PSMD5, PTBP3, PTCH2, PTGES3, PTP4A1, PTPN11, PXK, PXMP2, RAB21, RAB37, RAD50, RAD52, RASAL3, RBM11, RBM43, RBMX, RDH5, RDM1, RGMB, RGS14, RHBDL1, RHOT2, RIMOC1, RIPK1, RNF115, RNF138, RNF139, RNF168, RNF20, ROM1, RPL3L, RPS6KB2, RPUSD3, RSRC2, S100A16, SACK1A, SACK1G, SASS6, SAT1, SBF2, SCAF11, SCLT1, SCO2, SCYL1, SENP8, SESN2, SGSM3, SIRAL1, SKIL, SLC10A3, SLC16A6, SLC25A23, SLC25A4, SLC26A2, SLC38A2, SLC38A7, SLC41A1, SLX4IP, SMIM24, SMUG1, SNX21, SNX6, SPAST, SPATA31F1, SRSF10, STARD7, STUB1, STX12, SUFU, SUPT4H1, SYAP1, SYNE1, SYT8, TAB2, TAB3, TAGAP, TAMM41, TATDN1, TBC1D25, TBK1, TCF4, TCTN3, TENM3, TENT2, TENT4A, TENT4B, TET2, TFF1, TGFB2, THAP1, TIFA, TK2, TLR7, TM7SF3, TMC5, TMEM107, TMEM150C, TMEM161A, TMEM39B, TMEM86B, TMEM97, TNFAIP3, TP53I13, TPD52, TRAF7, TRIM22, TRIM3, TRIM36, TRIM37, TRIM38, TRPV2, TSFM, TSGA10, TSR1, TSTD2, TTC31, TTC33, TTC39C, TTLL1, TXNIP, TXNL4B, TYW2, UBAC2, UBE2A, UBE2G1, UBE4B, UBR1, UBXN1, UGCG, USP15, USP42, VAMP5, VAPA, VDR, VPS11, VPS13A, VPS13C, VPS37A, VPS8, VRK1, VRK2, VTA1, WAS, WDR25, WDR41, WDR44, WDR5, WDR6, WDTC1, WIPF1, XPO1, XRCC1, YDJC, YWHAZ, ZBTB18, ZBTB9, ZC3HAV1, ZFAND4, ZFHX2, ZFYVE1, ZNF140, ZNF175, ZNF197, ZNF529, ZNF532, ZNF549, ZNF654

Column: mmc6.xlsx-TableS5-Unnamed_14
Caption: with increased granularity. We performed MEGENA on the transcriptomic data corresponding to each sex (**Tables S5**)  Table S5. Female ferrets: MEGENA network module composition, related to Figure 4
Genes (118): AAAS, ABCC5, ACTR3C, ADGRF3, AGTRAP, APH1B, APOA2, ARHGAP29, ASAP1, ATP6V1F, BBS2, BDH2, BEX4, C12orf71, CAB39, CAB39L, CCDC107, CCDC50, CCDC91, CCSER2, CD1D, CD7, CEP78, CFAP20, CHURC1, CLCF1, CLTRN, DBR1, DCST2, DHX57, DOCK8, EDEM2, ELF4, FAM13A, FIRRM, GAREM1, GDI1, GDPGP1, GOLIM4, GPR132, GRTP1, GTF3A, HAUS8, HPD, IGSF10, IPPK, ITGAE, KCTD6, KLHL11, KLHL42, LEPROT, LRP5, LTBP4, LTBR, LYN, MAFF, MAGEH1, MAP4K4, METTL18, MINDY2, MPP7, MRPL46, MSH6, MTBP, NCOA1, NFKB1, NICN1, NOD2, NUCB1, NUCLEOLIN, OSTM1, PAQR8, PAX8, PLEKHM2, PLEKHO2, PRKCB, PRR5, RASAL1, RBBP7, RELT, RGN, RNF169, RPS6KA2, RTN4IP1, SESN1, SF3A3, SH2B3, SLC2A13, SLC37A4, SLC67A2, SLC9A1, SLF1, STARD5, STARD9, STK24, STK26, TARBP1, TFE3, TGIF2-RAB5IF, THEMIS2, THRA, THYN1, TIFAB, TNC, TNFAIP2, TNFRSF13B, TNFSF11, TNFSF13B, TOR1AIP1, TRAF3IP3, TTC4, UBA2, WDHD1, WRNIP1, YPEL1, ZNF211, ZNF227, ZW10

Column: mmc6.xlsx-TableS5-Unnamed_15
Caption: with increased granularity. We performed MEGENA on the transcriptomic data corresponding to each sex (**Tables S5**)  Table S5. Female ferrets: MEGENA network module composition, related to Figure 4
Genes (217): ABCC6, ACTL6B, ADA2, ADAMTS13, ADIPOR2, ADRB2, AGK, AGPAT4, AGTPBP1, AHCTF1, ALDH1A1, ALPK1, ANO8, AOAH, APBB1, ARHGEF11, ARSB, ASB2, B4GALT6, BATF2, BCL2L14, BIRC5, C11orf52, CACFD1, CACNB1, CADM1, CALCR, CALR, CARD9, CASKIN2, CASP12, CASS4, CCDC154, CCDC39, CCDC57, CCDC88A, CCR2, CCR5, CD101, CD244, CD300E, CD80, CD86, CELSR2, CHAF1B, CIAO2B, CKS1B, CNOT11, CNTLN, COL4A2, COMMD7, COMMD9, CORO6, CPTP, CRACR2B, CRHBP, CSNK2A2, CTTN, CXCL10, CXCL11, CXCL9, CYBB, CYSLTR1, DAGLA, DNAJB11, DNMT3B, DOCK7, DRAM1, DUSP3, DUSP6, EFCAB8, EGR2, EIF2B4, EMB, ENTPD1, EPB41L3, FAM217B, FAR2, FLVCR2, FOS, FOSB, FSTL1, FUNDC1, GAL3ST4, GALNT3, GBP6, GDA, GORASP2, GPA33, GPR31, GSDME, H1-0, HAL, HEATR5A, HECW2, HMGA2, HMOX1, HPN, HSD17B4, HSP90B1, HSPA5, HYOU1, IL10, IL17REL, JAML, KIAA2012, KIF1A, KLC1, KLF7, L1CAM, LAP3, LCLAT1, LDLRAP1, LRG1, LY86, MAP2, MAP2K6, MAP3K6, ME1, MFSD11, MIDEAS, MMS22L, MPDU1, MSR1, MTMR2, MUC5AC, MYO16, NACAD, NBN, NCR2, NCR3LG1, NIBAN1, NLRP1, NLRP3, NPR1, NPR2, NR2C2AP, NSUN6, OPTN, OR51E2, OSBPL11, P2RY6, PACSIN3, PCDHGA7, PDCD1LG2, PDGFB, PDIA3, PDIA4, PDIA6, PIGT, PIWIL4, PLCB3, POLR1G, POLR3G, PPA1, PPFIA3, PPP3CA, PRKACA, PTPRB, RASEF, RBBP8, RELL1, RGS1, RHBDD1, RHBDL2, RIC3, RIN2, RNF144A, RNF41, RRS1, RUFY3, SDHC, SERPINB7, SH3RF1, SHLD2, SHMT1, SLC12A4, SLC25A27, SLC25A43, SLC26A6, SLC2A9, SLC36A4, SLC6A12, SOAT1, SOAT2, SPAG17, SPART, SPP1, STING1, STT3A, TACC2, TARS3, TBC1D12, TCN1, TDRD15, TEP1, TFEC, TFG, TMEM141, TMEM150B, TMEM164, TMEM273, TMEM38A, TRABD2A, TREML2, TRPV4, TTC29, TXN2, TXNDC11, UEVLD, USP51, VCAN, VPS25, VWA5A, WIPF3, XBP1, XPNPEP2

Column: mmc6.xlsx-TableS5-Unnamed_16
Caption: with increased granularity. We performed MEGENA on the transcriptomic data corresponding to each sex (**Tables S5**)  Table S5. Female ferrets: MEGENA network module composition, related to Figure 4
Genes (119): ACSL4, ACYP2, ADAMTS14, ANKRD23, AQP3, ARF4, ARHGEF40, ASNSD1, ATP8B1, ATP8B4, ATXN7L3B, BACE1, C3orf18, CADM4, CD302, CDC25B, CDH20, CHCT1, CHMP6, COPZ2, CPQ, CTLA4, CXCR3, DDX55, DGKH, DYNLT3, ECSIT, ELOVL5, FAF1, FAM20B, FANCB, FCER1G, FNIP2, GNS, GPC2, GPR25, HTATSF1, IL40, IRAK2, ITGA4, ITPKA, JCAD, KCNK13, KIF3A, KRABD3, KRT19, LAMP2, LAS1L, LDOC1, LIN7B, LSG1, LYPLA1, MAP2K4, MAP3K7, MBTPS1, MET, NCKAP5L, NFE2L2, NIPA1, NOA1, NOP9, NPTN, NR4A2, NSMF, NTHL1, PCGF5, PCTP, PERM1, PIK3R6, PJA2, PLEKHN1, PLPP7, PMM2, POLD1, PPT1, PRADC1, PRKAR1A, PRUNE2, PSD2, PSMB2, PSTK, QTRT1, RAB32, RAB9A, RABL3, REEP5, RHEB, RIBC1, RNFT2, RTN4, RWDD2A, SCYL2, SEMA3C, SEPHS1, SGSM2, SH3GLB1, SHPK, SLC30A1, SLC8A1, SNAP23, SNX22, ST14, STAU1, STK3, TBC1D30, TLN2, TPM2, UGP2, USP12, USP14, USP8, VAPB, VMP1, VPS4B, ZBTB48, ZFYVE19, ZNF317, ZNF750, ZP1
